Source: Rummagene, which extracts columns of genes from supplementary tables. Genes are given as human symbols even where the study used another organism, and not in the table's order.

Genes (7): SLC27A2 PLIN2 FAAH FADS2 PLIN3 ACSL4 ACOX2
Column: 41467_2023_41759_MOESM5_ESM.xlsx-Fig_3f-Gene
Caption: Source Data

Genes (100): CUL3 ABCG5 PIGR CPS1 FBP1 RPL31 TDO2 YARS1 RPL6 RNF125 NUP98 PDZK1 ACSL5 ABCB6 MTA2 THRSP NAMPT APOF CYP8B1 LRRC58 PRKAR1A GSTM1 DDC SLC25A47 HSD17B2 VDAC3 MYO1C CAPRIN1 RPSA PRDX1 GMPS PEX14 RPL30 PSMD1 SCARB1 CTNNA1 HNRNPD OAS3 AZIN1 RPL10A HDGFL2 ATP1B1 PECR PNP PAPSS2 ABCA1 PPP4C DPYD TXNL1 HMBS HSD17B6 PGD SBDS RAD23A RNF123 FMO3 RPL3 ABHD6 VARS1 RPL21 SSR3 MYO1B PDE4DIP CYP2E1 SFPQ SELENBP1 DHCR24 UPB1 TRIP12 DHX9 EFTUD2 ANXA6 GBE1 CPOX ALAD RPLP0 CD82 MFAP3 FMO5 SLC27A2 KARS1 VCAM1 IDH1 GK GLUD1 PABPC1 PLEKHA7 RPL27 AZGP1 ILF3 TAT ALDH8A1 RPS11 ARL6IP5 RNF128 USP24 COPS5 PYGL RPS13 FKBP3
Column: 41467_2023_41759_MOESM5_ESM.xlsx-Fig_4a-Unnamed_0
Caption: Source Data

Genes (15): ITGA5 GFRA1 ENPP2 CPN2 LPL MPZL2 APOB LRP4 SLC2A1 FGA CST3 AGRN IDH1 ANGPTL3 IL6R
Column: 41467_2023_41759_MOESM5_ESM.xlsx-Fig_5d-Unnamed_0
Caption: Source Data

Paper: PMC10541894
